Paper: PMC3243378
Source: Rummagene, which extracts columns of genes from supplementary tables. Genes are given as human symbols even where the study used another organism, and not in the table's order.

Column: fnins-05-00135.nxml--Established
Caption: Table **1**  Known and putative NURR1 target genes showing NURR1-dependent differential expression in clonal cellsSFRS3SSBP3STMN4TEAD2TMEM98TRIB2TRPM8TSC22D1TUBB2ATUBB2BUBTFUROSZNF260ZNF580ZWINT
Genes (38): DDC, NEFM, DLK1, IGFBP5, AUH, ATF3, CXCL8, BDNF, NEK2, PPM1A, NRP1, CCL2, COL4A1, ATF5, SNCA, PTP4A3, H1-2, SLC6A3, TUBB3, TCF7L2, CCL7, FEZ1, TNC, SMPDL3A, VIP, GCH1, SNAI2, MEST, EPS8, STC2, MMD, RHOQ, NASP, RET, SPP1, NGF, SGSM1, SCG3

Column: fnins-05-00135.nxml--Knockout
Caption: Table **1**  Known and putative NURR1 target genes showing NURR1-dependent differential expression in clonal cellsSFRS3SSBP3STMN4TEAD2TMEM98TRIB2TRPM8TSC22D1TUBB2ATUBB2BUBTFUROSZNF260ZNF580ZWINT
Genes (38): COMMD9, CKB, CRIPT, DYNC1I2, NAV1, CCDC107, ANKRD10, EGFLAM, BTG1, CUL1, LZTR1, NFYC, MRPL52, GINM1, NQO1, CCNL1, CLIC1, CCN2, CRABP1, DNMT1, LAMP1, ATP6V0C, BRD9, LTA4H, KCNJ8, GDI2, ACOT1, GRIPAP1, BID, IRX5, ANAPC2, CNTN6, NRAS, ETFB, ALCAM, AKAP13, CTNNAL1, ELMO3

Column: fnins-05-00135.nxml--ChIP-on-chip
Caption: Table **1**  Known and putative NURR1 target genes showing NURR1-dependent differential expression in clonal cellsSFRS3SSBP3STMN4TEAD2TMEM98TRIB2TRPM8TSC22D1TUBB2ATUBB2BUBTFUROSZNF260ZNF580ZWINT
Genes (26): PDLIM7, TAF2, SEMA3A, TCF25, SNCAIP, PLEKHG3, PBX1, RDM1, SHANK3, TAF9, TBC1D9B, RPL15, TNFRSF19, SLC25A23, TMED3, TRIM21, USP36, TXNL4B, PTPRR, TAF6L, TTC28, ZNF503, RALGPS1, PRMT1, RPL29, SF3B5

Column: fnins-05-00135.nxml--Unnamed_3
Caption: Table **1**  Known and putative NURR1 target genes showing NURR1-dependent differential expression in clonal cellsSFRS3SSBP3STMN4TEAD2TMEM98TRIB2TRPM8TSC22D1TUBB2ATUBB2BUBTFUROSZNF260ZNF580ZWINT
Genes (38): ARID3B, CHM, ITPR1, CDC42BPB, KCTD15, ACSL3, FSHB, GABBR1, BCCIP, BRSK1, NFKBIB, PHB1, ARID5B, LILRB3, PLD3, RTN1, RUNX1T1, PXDN, LMTK3, ADGRB3, NUP62, CPE, PSMD8, ADGRL3, PRCP, MAST1, MAP2, CHN1, MAGEA2, SEMA6A, DYNLT1, ELAVL4, ASAP2, GPC2, CDK5RAP2, RGS2, PHLDB2, MTUS1

Column: fnins-05-00135.nxml--Unnamed_4
Caption: Table **1**  Known and putative NURR1 target genes showing NURR1-dependent differential expression in clonal cellsSFRS3SSBP3STMN4TEAD2TMEM98TRIB2TRPM8TSC22D1TUBB2ATUBB2BUBTFUROSZNF260ZNF580ZWINT
Genes (15): TSC22D1, TRIB2, TRPM8, TUBB2A, SRSF3, TMEM98, STMN4, TEAD2, ZWINT, UBTF, ZNF260, TUBB2B, ZNF580, UROS, SSBP3
